Source: Rummagene, which extracts columns of genes from supplementary tables. Genes are given as human symbols even where the study used another organism, and not in the table's order.

Genes (5): CD33, CEACAM8, FUT4, ROS1, SELL
Column: pone.0153567.s001.xlsx-Sheet1-Table_S1_Detection_of_selected_surface_CD_molecules_and_ROS_generation_in_LDGs_and_NDGs
Caption: levels of all surface phenotypic markers was found between NDGs-TB and NDGs-HC (Fig 3, **S1 Table**)  Detection of selected surface CD molecules and ROS generation in LDGs and NDGs.LDGs and NDGs from patients with tuberculosis (TB) and healthy control subjects (HC) were analyzed by FCM for the expression levels of CD15, CD16, CD33, CD66b and CD62L, and the amounts of ROS (MFI).(XLSX)  Click here for additional data file

Paper: PMC4830625
